Gene lists read by software from the paper's tables and supplementary files (Rummagene). Names were converted to human gene symbols, whatever the organism studied; row order is not kept.

Genes (8): DNMBP, SIRT1, SIRT2, SIRT3, SIRT4, SIRT5, SIRT6, SIRT7
Column: mmc1.pdf-0-Unnamed_0

Paper: PMC11091707
